Source: Rummagene, which extracts columns of genes from supplementary tables. Genes are given as human symbols even where the study used another organism, and not in the table's order.

Genes (5): FGF21 LECT2 RBP4 SHBG ANGPTL4
Column: fendo-09-00588.nxml--Hepatokine
Caption: other organs has already been studied in the context of the training effect (Table **1**)  Hepatokines and exercise trainingAdropinANGPTL4SHBGFetuin AFGF21HepassocinLECT2RBP4Selenoprotein P

Paper: PMC6196235
